Paper: PMC10725575
Source: Rummagene, which extracts columns of genes from supplementary tables. Genes are given as human symbols even where the study used another organism, and not in the table's order.

Column: media-1.xlsx-Table_1-Unnamed_17
Caption: Summary statistics are available in **Supplementary Tables**
Genes (279): MEIS3 PTGER1 TRIM67 EPPK1 MRM3 MCMBP CACNA1A LRRC4B KCNIP2 CASZ1 NRP2 MED18 ROR2 PRDM16 RTCB MX1 ERLIN2 ABCB10 QSER1 SLC22A23 FBXL5 LHX5 FUCA1 TBX1 CBLC PLAGL2 P4HA2 KEAP1 SPTBN2 TASOR DMRT3 HRAS PLXNB1 GBGT1 PRRC2B C1QTNF12 PTGR1 SH3BP5 TTC22 CHFR FOXQ1 PER2 RPS21 ADAMTS2 EPHB3 NOTO IMPACT BCL6 NEXN HCN2 VWA5B2 LTB4R NTMT1 MMP15 ZBTB46 EEF2K KDM6B FGFRL1 RASGEF1B ARL15 ST14 GAD2 SMUG1 PRKCH SLC6A9 GATA4 DLL3 ZNF354C ASIC2 RAD51C GNAS IFI27L2 SLC7A2 FEZF1 CDX2 MSX1 PGRMC2 PXDN KCNF1 NEK6 IER3 PAPPA FAM163B SRD5A3 ITPKA IRX5 OSBP2 SOCS2 MEGF10 EMX1 TTC6 ZNF639 TXNRD1 CRACR2B ST3GAL5 MOAP1 C19orf25 TBC1D2B NUTF2 PAX2 C14orf39 MAPK11 SOD1 NWD2 TBX3 TEX101 MIS18BP1 PLD6 GPC1 TBC1D14 CCSER2 MAP3K10 HKDC1 RNPEPL1 CDKN2C NIBAN3 CDKN1C PARM1 ARHGDIA GPRC5B NSDHL RPN1 GCOM1 GRB7 ITGB2 SKIDA1 APBB1IP MYO18A RSPO1 SLC25A42 NEBL CYP26B1 NOVA2 PSD2 NHSL2 RFC3 FOXC1 INSC DYDC1 NRK SLC41A1 OLIG3 RADIL ADCYAP1 SACK1A SYNCRIP SACK1D ZNF774 TSPYL2 CHRM2 LMNB2 GLYR1 UGP2 SYTL1 KCNG3 ANGPTL2 RUVBL2 TBL3 FOXL1 RASIP1 BBOF1 GPR6 KCNK5 SORBS1 HMGB2 INSM1 DOCK1 FAM156B SUPT6H AMDHD2 TMEM92 NRN1 TMTC1 GPRC5C BAHCC1 NYAP1 CCDC61 CITED4 PCDHGA8 GALR2 EEF1A2 PAX6 HS6ST2 ZBTB16 DNMT3A CXXC1 SNX22 LYRM1 MAPKAPK2 FBRSL1 TMTC4 UBE2F KHNYN EFHB SYNDIG1 TDRD9 SZRD1 PDE3A ACTB NNMT CXCL16 NTNG2 STAM2 EVX2 LIMK2 SPATA18 RNF32 FAM110A GNPNAT1 CGAS NUCLEOLIN ARHGEF4 PCDHGA12 PALS1 CXCR4 TFAM CSTF2 HIC1 CD24 ADRA2A TSPYL5 TPD52L1 NEU4 ATP2B1 ISM2 PARP8 LTK CEBPB ATP2C2 IRAK3 CTNND2 COL13A1 EMILIN3 ENOSF1 SND1 GJB6 CCNP AKAP12 RGS10 RDX STARD8 DSP ORAI1 OCA2 PDE3B LZTFL1 LUC7L2 SYK MOB2 ANKRD27 ETV6 ST8SIA5 SAMD11 ARMH4 UHRF1 RBM17 PSMF1 IKZF1 TIAM1 LMBR1 TBXT KREMEN2 BLTP3A OXR1 TXNL1 ARX LPAR3 PTPN9 SCYL3 SLC26A8 BCL2L11 RPS19 MRTO4 RHBG DNAJC10 PBX4 AKTIP B4GALNT2 PDLIM1

Column: media-1.xlsx-Table_2-Unnamed_17
Caption: Summary statistics are available in **Supplementary Tables**
Genes (237): CEP55 CASZ1 DPF1 TIAM1 TMEM63C MICALL2 TOB2 SIM1 TFAP2A PROKR2 DMBX1 PLEKHB1 ADAM2 NKX3-2 SLC16A12 PTPRS ESPN LDLR MIXL1 COX7A2L DLX1 NOL3 WDR86 RELN NFIA HSPB6 KLF15 CLEC14A SLC29A4 GPR153 CBR4 ELOVL3 IRX5 SOX17 SKOR2 TNFAIP3 NCOA6 HOXD3 FRAS1 SOX14 IRF4 TEF MYO1C TRAPPC10 SMC4 KRT19 MAPK14 RADIL KLHL5 CPLX1 CCDC85C CNPY1 GMDS HOXA4 TENM3 ALX4 MAEA RSPH14 ROR2 NPEPL1 MAN2B2 ZIC2 HTATIP2 SOX1 MUC5B TCERG1L KCNQ1 SOX18 SFRP2 RBFOX3 RASIP1 FAAP20 NID2 EFHB EOLA1 FOXD4L4 LRTM2 IRAK3 SFT2D3 RGL3 TMEM120A RNF40 ZIC1 KIF1A KIF19 TCEA2 STX1A LTBP3 FSTL3 SIX2 ECEL1 GAD1 GPR157 FOXP1 QDPR SLC38A1 BRF1 CCDC40 CYB5R3 MARCKSL1 EDAR AK8 PLD1 TLX1 GRB14 RAB40B LRRC38 VSX2 PDGFA SIRT4 HOXC11 DOC2A PRKD2 SGMS1 GREB1L FLVCR2 BTBD17 GSDMD IFFO1 IPMK BCL2L11 ALDH1A2 GATA4 LEMD1 VRK2 CIC FGF3 MSX2 AGAP1 APC2 DLX2 MAP4K4 SEC31B USP13 SYT9 SP8 IRX1 ZFPM1 HES3 MPP7 TGFB1I1 ARHGEF15 PAX3 GOLIM4 RNPEPL1 DBP STAC2 CACNG8 NPTX2 MEIOB RBMXL2 ERN1 MINPP1 MED26 TLNRD1 TBX21 MID2 HOXC12 OTX2 LMNTD2 ENTREP3 DHX9 TEX101 TNK1 APBB2 GGA1 CACNG6 SLC4A4 SLC67A1 PTPN11 NCAPG2 DIRAS1 MPPED1 GLB1L2 BCL3 SCN4A EN1 RGS20 FAM228A ZSWIM6 DLL1 SOX2 CDC42EP1 PAPLN FAM168B ETS1 SNED1 PREX1 EGLN1 FOXC1 ARL6IP4 PCDHGA12 FBLN1 SLC12A8 LRP5 CNTN2 MAFA ARHGEF26 FOXD1 DES C5orf63 TUBB6 HIC1 KLHL35 RBMS1 TBX1 IFNLR1 WNT11 HOXA5 WWTR1 KCNJ2 AMER2 PRKAG2 CRTC1 HS3ST3A1 PCDHB13 WDR48 SYNGR2 PHOX2A KLHL22 FOXI3 SORT1 BAMBI GPX3 PSD4 DSC3 FBXO27 KANK3 JMJD8 UCK1 ADRA2A PDP1 NEU4 TSC22D4 NR5A1 GUCY1B1 FIBCD1

Column: media-1.xlsx-Table_8-Overlap_Clark_et_al_2020_5mC; media-1.xlsx-Table_8-Unnamed_18
Caption: Summary statistics are available in **Supplementary Tables**
Genes (14): SUPT6H PRKCH SCYL3 EMILIN3 MEGF10 PXDN NEK6 KCNIP2 TEX101 ASIC2 KEAP1 SORBS1 RUVBL2 NEBL

Column: media-1.xlsx-Table_9-Overlap_Clark_et_al_2020_5hmC; media-1.xlsx-Table_9-Unnamed_18
Caption: Summary statistics are available in **Supplementary Tables**
Genes (12): TENM3 CCDC40 TIAM1 FRAS1 FOXP1 DPF1 KCNQ1 RADIL AGAP1 WDR86 APBB2 SLC12A8
